Paper: PMC11150179
Gene lists read by software from the paper's tables and supplementary files (Rummagene). Names were converted to human gene symbols, whatever the organism studied; row order is not kept.

Column: 11948_2024_Article_486.nxml-Table_1-No
Genes (6): GPANK1 C6orf47 BAG6 CLIC1 MSH5 PRB3
